Gene lists read by software from the paper's tables and supplementary files (Rummagene). Names were converted to human gene symbols, whatever the organism studied; row order is not kept.

Genes (335): NT5DC3, SMS, MAGED4, UTRN, PYROXD2, VPS8, UBE2L3, HLA-B, NNMT, RAB9B, COL14A1, CGNL1, NEXN, MTFMT, LRP8, THBS1, TBCA, FAT1, DBNL, MALT1, DCPH1, CPVL, RNF14, ALDH1L2, MID1, ARMCX1, CEP44, PEG10, SERPINB8, OSBPL3, SNX7, SEPTIN6, CDK9, SDK1, S100A13, EIF4EBP1, UAP1, LMAN1, DPP7, MIEN1, USP9X, TMEM53, EFNB1, GYG1, FN1, LTA4H, ASAH1, TAGLN3, GAS6, PRPS2, PRPS1, HECTD1, AVEN, PLGRKT, VPS4B, NRCAM, CSNK1D, PIR, GLB1, DUSP3, PI15, ITGA5, SERPINE1, CAPG, PSMD10, MXRA5, CADM1, SGSH, SLC9A7, KIFC3, CMBL, FUCA1, ERAL1, ARHGEF6, IQCJ-SCHIP1, TCEAL4, LPP, SYAP1, CHCHD4, ADSS2, PCNX2, GSDME, PDK3, RALGAPA2, SLC25A26, ALDOA, AAMDC, RELCH, HSPA12A, ADPRS, NT5C2, MCTS1, ATP6V1H, RAP2C, KANK1, SNX30, SIRPA, TRIM36, RRAS2, MYH10, MMP14, RRM2B, PGAM2, KDSR, DCPS, FILIP1L, ITGA7, GBE1, HSPB1, TAMM41, GCLC, ARMCX2, WDR44, ARSB, PDLIM2, ARL15, FAM107B, CTPS2, DDX3X, NME1, LIMA1, LY6H, RAB31, BAK1, RABGGTA, CYRIB, CPQ, PKP2, PDCL, PCDHGB6, C1orf198, COL8A1, PHLDB2, EML1, ARHGAP29, CRIP2, ITGB3, HMGCS1, UBA1, NLRP2, CSRP1, PGM1, CRTAP, CXorf38, BCL10, PRTFDC1, PSPH, ERBB4, ELMO1, DNM1L, CASK, FEZ1, ABCC4, POFUT4, TXNDC17, DAPK3, GLE1, ERAP2, PRPSAP1, GPD2, SLC25A5, UBQLN2, NEBL, MYL6, ACSL4, LASP1, SDK2, NLGN1, TMT1B, PRKAA2, LOXL2, GSTM2, CSTB, GYS1, DMAC2L, A2M, DPP3, TMEM184B, DGLUCY, UBE2V2, ALDH2, FARP2, AIFM1, FBLIM1, TNC, PPP1R18, TAGLN, CRIM1, CMPK1, RAB9A, SLC9A6, PPP1R14C, MYL12A, PDLIM1, NUP210, PALMD, PUDP, CNN3, S100A16, PEX19, MYL9, RAB32, NDUFAF3, HMGCR, MYLK, CSPG4, ALDH3A1, EPDR1, CNN2, PAK1, GLA, TSPAN6, PLS3, TXLNG, TAX1BP3, UCHL1, DYNC1I1, EVL, LACTB, LNPEP, HPRT1, SPECC1, NQO1, FNDC3B, FASTKD4, LDHA, PRAG1, TGFBI, TPM1, TCEAL5, DENR, VIPAS39, PKM, PTBP1, SCLY, CSRP2, NKRF, CASP6, CAP2, OAT, HEPH, AGTPBP1, GPSM1, SNTB2, BAX, SH3BGRL, PHPT1, LRCH2, ZBTB33, CAMK1D, USP11, FRMD4A, PHLDA3, SMTN, MCFD2, C1orf122, RTL8C, CUL4B, NCEH1, PCDHGB3, PAWR, ATP11C, ADAM15, PLXNA1, DDAH1, ZYX, HINT1, LTBP2, THBS3, UBE2H, ANXA3, LIN7C, ITGA11, ABCC1, MYH14, ANXA4, B4GALT1, MAGED1, OCRL, JPT1, PGM2L1, ALDH7A1, IDI1, TXNRD1, TOR1B, FHL1, CCDC88C, FKBP1A, CPS1, DLG1, TENM2, S100B, SLC25A18, IGFBP3, MTTP, MLIP, ZMAT3, MAP7D3, RAPH1, PDGFRB, TSC22D1, THBS2, ATXN3, SORCS2, SH3KBP1, LAMA4, LMCD1, SDC1, OLFML2B, APOO, PDE1C, CDC42EP1, SNX4, MSRA, SHTN1, GSTM3, EPB41L2, DGKA, HSD17B10, LTBP1, AHR, COBLL1, CHCHD2, PPIL3, CYFIP2, TSC22D2, IGDCC4, MAP2, MICALL1, CEMIP, PROS1, PALLD, ATP6V1G1, DCTPP1, S100A11
Column: 41467_2017_1283_MOESM3_ESM.xlsx-Increased_Proteins_1_5_fold-Unnamed_1
Caption: Supplementary Data 1

Genes (543): PCYOX1, THOC1, HLA-A, HLA-E, GCC2, LTBP3, WNT5A, H4C1, FYTTD1, CHCHD6, GFAP, EPHB2, HMGA1, TMT1A, SYT1, NFIB, RETREG2, HDHD3, ITM2C, SCP2, TBL3, FBLN1, IGFBP7, SMC4, CPT1A, DPYSL3, CBARP, THOC2, BAIAP2, SGPL1, MAN2C1, SYNPO2, SH3BP4, SLC27A1, PRCP, MYEF2, ACADS, MIDEAS, LCLAT1, NHERF1, DYNC2H1, MSI2, MGST1, LRRN1, CCDC59, STOM, TPM1, MCM5, UNC93B1, ACOT2, TMEM67, ECH1, FADS2, COL11A1, PARP1, BCHE, TPPP3, TMEM63A, UXS1, SRBD1, C4A, APOL2, DDX18, CD9, CAPS, BTN3A3, BCAT1, LGALS1, HS3ST3A1, ANXA6, PPT1, CKB, CEBPZ, EDIL3, COL1A2, TSPAN3, DPY19L3, PDLIM4, B3GLCT, TAP1, FSD1, NSL1, DCLK2, FMN2, HLA-B, ABRAXAS1, RNF13, NTN1, KRT5, GM2A, SLC5A3, GULP1, PCSK1N, LANCL2, SCUBE3, TMEM231, MYO5C, NEK9, GALNT10, COLEC12, PDGFC, SMARCD2, GGT5, SLC7A5, GREM1, GRIA1, MYH11, NUCLEOLIN, NOLC1, HLA-DPB1, MTARC1, METRNL, GTF3C4, SCD5, IFI16, FBLN7, ZSCAN18, ABHD14A-ACY1, COL12A1, VAT1L, BRWD1, PRPH, SLC11A2, PLEKHG1, AGPS, NOVA1, KRT9, UTP11, CSTF2T, RBPJ, JUNB, ADAMTS16, KHDRBS3, SYNE3, JAM2, HSD17B4, SUGP2, HSD17B8, SIN3A, DYSF, ATP2B1, LAMA5, DCLK1, IFT140, ATL3, CYP1B1, ITGA6, BSCL2, FXYD6, FABP5, MSH6, TOP2A, YTHDC1, SULF1, FAHD1, BCL2L1, ADGRL3, HEATR1, LRATD2, PDCD11, NCAPD2, HMGN2, NOP9, AGPAT5, KRT10, SORBS2, LAMC1, PPCS, CYRIA, NR2F1, FOXK1, COMT, SEC14L2, ADD2, GNA13, KIF20A, PODXL, CTSH, HNRNPA1, LYPD1, SPTBN1, B2M, KIF7, TPMT, ALDH1A1, PRKCE, INA, KYAT3, CADPS, EPB41L3, EFEMP1, PPHLN1, WDR35, NIFK, KRT2, CNRIP1, DAAM1, SLC7A11, ADAMTS15, NTPCR, RFTN2, RFX5, EFEMP2, TARS3, NSMCE3, MAP1LC3A, COX6B1, TENM4, KCTD12, PKNOX2, CEP112, PRSS12, CEBPG, FGFBP3, HACD2, MYH13, SRSF4, TBC1D15, MRPS27, NOP56, ORC5, CDH11, PRP4K, PSMD5, CAPN5, WDR75, H1-3, FAM120C, DNMT3A, H2BC13, RBBP4, HNMT, KRT17, PSMB8, GCA, NME3, HK2, LAMB1, LPCAT3, LGI1, ATP8A1, SORT1, RAB36, COXFA4, TXNRD2, PDLIM3, TECR, CRISPLD1, PNPT1, HRNR, GSN, CNNM3, LIN7A, PLXNA2, DDX3Y, KIF5A, CANX, CETN2, DPP10, MBOAT2, LIPG, CAB39L, GTF3C2, H3C1, DKK2, H3C4, ITPR3, CLEC18A, CLU, COL6A2, COX5A, CDH13, COL6A1, GDAP1, PEX1, CDC42EP4, H1-2, WNT11, ZNF407, UBTF, CLCN6, LGALS3, TGFB3, GNG2, SOX2, SAT2, CD74, MORF4L1, CXXC5, FADS1, PITPNM1, DCAF13, SLC2A3, ITGB4, ENDOG, ATP1B1, TAP2, SLC9D1, CTNND2, LAMA1, ALG3, H1-4, POFUT1, TPST1, GTF3C3, FABP7, EEF1A2, KRT1, NRP2, PSIP1, GNAO1, HM13, RAI1, C7orf57, SEL1L3, MYO1B, HK1, SMARCC2, AIF1L, ABCC3, ZNF512, GTF3C5, IL1RAP, MIB2, RRP9, ADGRL2, HLA-DPA1, RETSAT, EPX, GOLM2, SEC61A2, ZFHX4, PLPPR3, RRM2, NCAPD3, WDR36, ADCY2, MACROD1, PECR, H1-0, SLC22A17, RIF1, KRT7, CLEC18C, SMARCA5, CCDC80, SMC2, RAB10, CHN1, SRSF7, WLS, RTN1, TMEM230, SLC35F6, H2BC26, ACOX1, RTN3, WDR3, APOE, URB1, PLPP3, ABCB6, FBLL1, PTGR3, ELAVL4, ENPP4, SFXN5, IRAK1, CRLF1, CBR4, PLD2, SCG2, EFNB3, WNT2B, NOL11, CMC1, COX4I1, IFT122, VSTM2L, CKMT2, GNG4, H3-7, NTM, TCTN3, B4GAT1, PREX1, STAG1, H3C15, NES, RFX2, HMGN5, PNP, MSI1, H1-10, TNS1, MDK, ODR4, DVL1, IMP3, HSD17B11, SPTAN1, RCN1, ZNF362, THEM6, PTPRZ1, HNRNPC, TM9SF4, MKI67, SLC1A3, ACADM, PIPOX, NLGN3, SEPTIN10, KRT18, LPCAT1, PLEKHA6, CROT, ADARB1, SPATA20, COX7A2, WDR43, SLC3A2, THOC3, TLE3, CHPF, THY1, DDX52, TRIM47, HNRNPA3, SEZ6L2, CD2BP2, GLT8D1, ITIH4, EHD3, TIMP3, EIF4A3, D2HGDH, DIPK2A, NID1, TAPBP, PALM2AKAP2, PLSCR4, UTP6, ANTXR2, PEX12, ENPP1, EFHD2, ZNF423, MT-CO2, UHRF1, PTRH1, UTP18, FBXO2, TTN, DDX39A, HDAC1, TIMP2, FBN2, IQGAP2, APOOL, NIBAN1, RPS4Y1, VARS2, USP33, HLA-DRA, SPARCL1, REEP1, SSBP3, GTF3C1, NEFM, FBL, ACAD11, COL6A3, CALD1, ADAM17, SLIT2, CENPV, TMTC2, VPS13B, RTN4, DPY19L4, MBOAT7, PPIG, COX5B, SMARCA2, NPR3, SUN2, COX6C, SP3, UPF2, RDH10, AUP1, SEPTIN7, BMP1, NOL7, ELAPOR1, SNX19, BRD8, ABHD6, NEFL, ABCA1, STT3A, SORBS1, NOS1AP, ACAA2, ABAT, MCM4, RBP1, WDR19, NUMA1, CERS1, COLGALT2, DES, ITPRID2, COL26A1, MYH2, TMEM132A, COL2A1, FZD7, ABLIM1, ITPR2, H2BC11, DLG5, ISOC1, CTNNA2, NFIA, CPNE4, TMX2, AEBP1, SESN3, CAD, ATP6V1G2, TCTN1, PNPO, SRPRB, HLA-C, H3-3A, RHOBTB3, GAP43, ECE1, MPP2, TPM4, NCAM1
Column: 41467_2017_1283_MOESM3_ESM.xlsx-Decreased_Proteins_0_75_fold-Unnamed_1
Caption: Supplementary Data 1

Paper: PMC5660125
